Gene lists read by software from the paper's tables and supplementary files (Rummagene). Names were converted to human gene symbols, whatever the organism studied; row order is not kept.

Genes (9): CTLA4 DKK1 DNMT1 EGFR ERBB2 HDAC9 KDR PTK2 VEGFA
Column: 41392_2022_Article_1190.nxml--Target
Caption: As summarized in Table **3**  Collections of clinical trials related to targeted therapy and immunotherapy for gastric cancerHER2EGFRVEGFVEGFR2c-METFGFR2bClaudin18.2PD-1PD-1 and HER2CTLA-4PD-1 and CTLA-4FAKDKK1CD3 and MUC17HDACDNMT

Paper: PMC9547882
